Paper: PMC7390201
Source: Rummagene, which extracts columns of genes from supplementary tables. Genes are given as human symbols even where the study used another organism, and not in the table's order.

Column: jitc-2019-000444supp002.xlsx-Table_S2-Table_S2_nCounter_PanCancer_Immune_Profiling_Panel_Gene_List
Genes (769): A2M, ABCB1, ABCF1, ABL1, ADA, ADORA2A, AGK, AICDA, AIRE, AKT3, ALAS1, ALCAM, AMBP, AMMECR1L, ANP32B, ANXA1, APOE, APP, ARG1, ARG2, ATF1, ATF2, ATG10, ATG12, ATG16L1, ATG5, ATG7, ATM, AXL, BAGE, BATF, BAX, BCL10, BCL2, BCL2L1, BCL6, BID, BIRC5, BLK, BLNK, BMI1, BST1, BST2, BTK, BTLA, C1QA, C1QB, C1QBP, C1R, C1S, C2, C3, C3AR1, C4B, C4BPA, C5, C6, C7, C8A, C8B, C8G, C9, CAMP, CARD11, CARD9, CASP1, CASP10, CASP3, CASP8, CC2D1B, CCL1, CCL11, CCL13, CCL14, CCL15, CCL16, CCL17, CCL18, CCL19, CCL2, CCL20, CCL21, CCL22, CCL23, CCL24, CCL25, CCL26, CCL27, CCL28, CCL3, CCL3L1, CCL4, CCL5, CCL7, CCL8, CCND3, CCR1, CCR2, CCR3, CCR4, CCR5, CCR6, CCR7, CCR9, CCRL2, CD14, CD160, CD163, CD164, CD180, CD19, CD1A, CD1B, CD1C, CD1D, CD1E, CD2, CD200, CD207, CD209, CD22, CD24, CD244, CD247, CD27, CD274, CD276, CD28, CD33, CD34, CD36, CD37, CD38, CD3D, CD3E, CD3G, CD4, CD40, CD40LG, CD44, CD46, CD47, CD48, CD5, CD53, CD55, CD58, CD59, CD6, CD63, CD68, CD7, CD70, CD74, CD79A, CD79B, CD80, CD81, CD83, CD84, CD86, CD8A, CD8B, CD9, CD96, CD99, CDH1, CDH5, CDK1, CDKN1A, CEACAM1, CEACAM6, CEACAM8, CEBPB, CFB, CFD, CFI, CFP, CHIT1, CHUK, CKLF, CLEC4A, CLEC4C, CLEC5A, CLEC6A, CLEC7A, CLU, CMA1, CMKLR1, CNOT10, CNOT4, COG7, COL3A1, COLEC12, CR1, CR2, CREB1, CREB5, CREBBP, CRP, CSF1, CSF1R, CSF2, CSF2RB, CSF3, CSF3R, CT45A1, CTAG1B, CTAGE1, CTCFL, CTLA4, CTSG, CTSH, CTSL, CTSS, CTSW, CX3CL1, CX3CR1, CXCL1, CXCL10, CXCL11, CXCL12, CXCL13, CXCL14, CXCL16, CXCL2, CXCL3, CXCL5, CXCL6, CXCL8, CXCL9, CXCR1, CXCR2, CXCR3, CXCR4, CXCR5, CXCR6, CYBB, CYFIP2, CYLD, DDX43, DDX50, DEFB1, DHX16, DMBT1, DNAJC14, DOCK9, DPP4, DUSP4, DUSP6, EBI3, ECSIT, EDC3, EGR1, EGR2, EIF2B4, ELANE, ELK1, ENG, ENTPD1, EOMES, EP300, EPCAM, ERCC3, ETS1, EWSR1, F12, F13A1, F2RL1, FADD, FAS, FCER1A, FCER1G, FCER2, FCF1, FCGR1A, FCGR2A, FCGR2B, FCGR3A, FEZ1, FLT3, FLT3LG, FN1, FOS, FOXJ1, FOXP3, FPR2, FUT5, FUT7, FYN, G6PD, GAGE1, GATA3, GNLY, GPATCH3, GPI, GTF3C1, GUSB, GZMA, GZMB, GZMH, GZMK, GZMM, HAMP, HAVCR2, HCK, HDAC3, HLA-A, HLA-B, HLA-C, HLA-DMA, HLA-DMB, HLA-DOB, HLA-DPA1, HLA-DPB1, HLA-DQA1, HLA-DQB1, HLA-DRA, HLA-DRB3, HLA-DRB4, HLA-E, HLA-G, HMGB1, HPRT1, HRAS, HSD11B1, ICAM1, ICAM2, ICAM3, ICAM4, ICOS, ICOSLG, IDO1, IFI16, IFI27, IFI35, IFIH1, IFIT1, IFIT2, IFITM1, IFITM2, IFNA1, IFNA17, IFNA2, IFNA7, IFNA8, IFNAR1, IFNAR2, IFNB1, IFNG, IFNGR1, IFNL1, IFNL2, IGF1R, IGF2R, IGLL1, IKBKB, IKBKE, IKBKG, IL10, IL10RA, IL11, IL11RA, IL12A, IL12B, IL12RB1, IL12RB2, IL13, IL13RA1, IL13RA2, IL15, IL15RA, IL16, IL17A, IL17B, IL17F, IL17RA, IL17RB, IL18, IL18R1, IL18RAP, IL19, IL1A, IL1B, IL1R1, IL1R2, IL1RAP, IL1RAPL2, IL1RN, IL2, IL21, IL21R, IL22, IL22RA1, IL22RA2, IL23A, IL23R, IL24, IL25, IL26, IL27, IL2RA, IL2RB, IL2RG, IL3, IL32, IL33R, IL34, IL36R, IL3RA, IL4, IL4R, IL5, IL5RA, IL6, IL6R, IL6ST, IL7, IL7R, IL9, ILF3, INPP5D, IRAK1, IRAK2, IRAK4, IRF1, IRF2, IRF3, IRF4, IRF5, IRF7, IRF8, IRGM, ISG15, ISG20, ITCH, ITGA1, ITGA2, ITGA2B, ITGA4, ITGA5, ITGA6, ITGAE, ITGAL, ITGAM, ITGAX, ITGB1, ITGB2, ITGB3, ITGB4, ITK, JAK1, JAK2, JAK3, JAM3, JAML, KIR2DL1, KIR2DL3, KIR2DS1, KIR3DL1, KIR3DL2, KIR3DL3, KIR3DS1, KIT, KLRB1, KLRC1, KLRC2, KLRD1, KLRF1, KLRG1, KLRK1, LAG3, LAIR2, LAMP1, LAMP2, LAMP3, LBP, LCK, LCN2, LCP1, LGALS3, LIF, LILRA1, LILRA4, LILRA5, LILRB1, LILRB2, LILRB3, LRP1, LRRN3, LTA, LTB, LTBR, LTF, LTK, LY86, LY9, LY96, LYN, MAF, MAGEA1, MAGEA12, MAGEA3, MAGEA4, MAGEB2, MAGEC1, MAGEC2, MAP2K1, MAP2K2, MAP2K4, MAP3K1, MAP3K5, MAP3K7, MAP4K2, MAPK1, MAPK11, MAPK14, MAPK3, MAPK8, MAPKAPK2, MARCO, MASP1, MASP2, MAVS, MBL2, MCAM, MEF2C, MEFV, MERTK, MFGE8, MICA, MICB, MIF, MME, MNX1, MPPED1, MR1, MRC1, MRPS5, MS4A1, MS4A2, MSR1, MST1R, MTMR14, MUC1, MX1, MYD88, NCAM1, NCF4, NCR1, NEFL, NFATC1, NFATC2, NFATC3, NFATC4, NFKB1, NFKB2, NFKBIA, NLRC5, NLRP3, NOD1, NOD2, NOL7, NOS2, NOTCH1, NRP1, NT5E, NUBP1, NUP107, OAS3, OSM, PASD1, PAX5, PBK, PDCD1, PDCD1LG2, PDGFC, PDGFRB, PECAM1, PIK3CD, PIK3CG, PIN1, PLA2G1B, PLA2G6, PLAU, PLAUR, PMCH, PNMA1, POLR1G, POLR2A, POU2AF1, POU2F2, PPARG, PPBP, PPIA, PRAME, PRF1, PRG2, PRKCD, PRKCE, PRM1, PRPF38A, PSEN1, PSEN2, PSMB10, PSMB7, PSMB8, PSMB9, PSMD7, PTGDR2, PTGS2, PTPRC, PVR, PYCARD, RAG1, REL, RELA, RELB, REPS1, RIGI, RIPK2, ROPN1, RORA, RORC, RPS6, RRAD, RUNX1, RUNX3, S100A12, S100A7, S100A8, S100B, SAA1, SAP130, SBNO2, SDHA, SELE, SELL, SELPLG, SEMG1, SERPINB2, SERPING1, SF3A3, SH2B2, SH2D1A, SH2D1B, SIGIRR, SIGLEC1, SLAMF1, SLAMF6, SLAMF7, SLC11A1, SMAD2, SMAD3, SMPD3, SOCS1, SPA17, SPACA3, SPANXB1, SPINK5, SPN, SPO11, SPP1, SSX1, SSX4, ST6GAL1, STAT1, STAT2, STAT3, STAT4, STAT5B, STAT6, SYCP1, SYK, SYT17, TAB1, TAL1, TANK, TAP1, TAP2, TAPBP, TARP, TBK1, TBP, TBX21, TCF7, TFE3, TFEB, TFRC, TGFB1, TGFB2, THBD, THBS1, THY1, TICAM1, TICAM2, TIGIT, TIRAP, TLK2, TLR1, TLR10, TLR2, TLR3, TLR4, TLR5, TLR6, TLR7, TLR8, TLR9, TMEFF2, TMUB2, TNF, TNFAIP3, TNFRSF10B, TNFRSF10C, TNFRSF11A, TNFRSF11B, TNFRSF12A, TNFRSF13B, TNFRSF13C, TNFRSF14, TNFRSF17, TNFRSF18, TNFRSF1A, TNFRSF1B, TNFRSF4, TNFRSF8, TNFRSF9, TNFSF10, TNFSF11, TNFSF12, TNFSF13, TNFSF13B, TNFSF14, TNFSF15, TNFSF18, TNFSF4, TNFSF8, TOLLIP, TP53, TPSAB1, TPTE, TRAF2, TRAF3, TRAF6, TREM1, TREM2, TRIM39, TTK, TUBB, TXK, TXNIP, TYK2, UBC, ULBP2, USP39, USP9Y, VCAM1, VEGFA, VEGFC, XCL2, XCR1, YTHDF2, ZAP70, ZC3H14, ZKSCAN5, ZNF143, ZNF205, ZNF346

Column: jitc-2019-000444supp003.xlsx-Sheet1-Table_S3_A_total_of_248_differentially_expressed_immune_related_genes_from_5_patients_tumors_paired_with_normal_tissues
Genes (247): ABCB1, ADA, ANXA1, APOE, APP, ARG1, ATF1, ATF2, ATG10, ATG5, BAX, BCL10, BID, BST1, BST2, C1QA, C1QB, C2, C6, C7, CCL13, CCL14, CCL17, CCL18, CCL20, CCL21, CCL23, CCL25, CCL26, CCL3L1, CCL4, CCR1, CCR3, CCRL2, CD14, CD1A, CD1C, CD1E, CD276, CD34, CD55, CD59, CD68, CD70, CD80, CD81, CD86, CD9, CD99, CEACAM1, CEACAM6, CFB, CFD, CFP, CLU, CMA1, COL3A1, COLEC12, CRP, CTSG, CTSL, CX3CR1, CXCL1, CXCL10, CXCL11, CXCL12, CXCL13, CXCL16, CXCL2, CXCL3, CXCL5, CXCL6, CXCR6, CYBB, DEFB1, DOCK9, DUSP6, ELK1, EPCAM, F13A1, FADD, FCER1A, FCER1G, FEZ1, FLT3, FN1, FOXP3, FPR2, GATA3, GNLY, GPI, GTF3C1, GZMB, HAVCR2, HCK, HLA-A, HLA-B, HLA-C, HLA-G, ICAM1, ICAM4, ICOS, IFI16, IFI35, IFIT1, IFIT2, IFITM1, IFNG, IFNGR1, IGF2R, IL11, IL11RA, IL12RB2, IL13RA1, IL15RA, IL18, IL19, IL1R2, IL1RAP, IL1RN, IL21R, IL22RA1, IL22RA2, IL23A, IL24, IL2RB, IL32, IL34, IL36R, ILF3, IRAK4, IRF1, IRF3, IRF7, ISG15, ISG20, ITCH, JAM3, KIT, KLRC1, LAIR2, LAMP3, LGALS3, LIF, LILRA5, LILRB1, LILRB2, LYN, MAF, MAGEA3, MAGEA4, MAGEB2, MAGEC1, MAP2K4, MAP3K1, MAP4K2, MAPK3, MAPKAPK2, MAVS, MEF2C, MEFV, MICA, MICB, MIF, MS4A2, MSR1, MX1, NFATC1, NFATC4, NFKB2, NLRC5, NOS2, NUP107, OAS3, OSM, PBK, PIN1, PLAU, PLAUR, PNMA1, POU2AF1, PRAME, PRF1, PRKCD, PSMB10, PSMB7, PSMB8, PSMB9, PVR, PYCARD, RAG1, REL, RELB, REPS1, RIPK2, RORA, RORC, RPS6, RRAD, RUNX1, RUNX3, S100A7, S100A8, S100B, SAA1, SERPINB2, SLAMF7, SMAD2, SOCS1, SPINK5, SPP1, STAT1, STAT2, STAT6, SYK, TAL1, TAP1, TAP2, TAPBP, TGFB1, TGFB2, THBD, THBS1, THY1, TICAM1, TIGIT, TIRAP, TLR2, TLR3, TLR5, TLR8, TMEFF2, TNFAIP3, TNFRSF10B, TNFRSF11B, TNFRSF12A, TNFSF4, TOLLIP, TRAF3, TRAF6, TREM1, TREM2, TTK, TYK2, UBC, ULBP2, USP9Y

Column: jitc-2019-000444supp003.xlsx-Sheet1-Unnamed_2
Genes (243): ABCB1, ADA, ADGRE5, ANXA1, APOE, APP, ARG1, ATF1, ATF2, ATG10, ATG5, BAX, BCL10, BID, BST1, BST2, C1QA, C1QB, C2, C6, C7, CCL13, CCL17, CCL20, CCL21, CCL25, CCL26, CCR1, CCR3, CCRL2, CD14, CD1A, CD1C, CD1E, CD276, CD34, CD55, CD59, CD68, CD70, CD80, CD81, CD86, CD9, CD99, CEACAM1, CEACAM6, CFB, CFD, CFP, CLU, CMA1, COL3A1, COLEC12, CRP, CTSG, CTSL, CX3CR1, CXCL1, CXCL10, CXCL11, CXCL12, CXCL13, CXCL16, CXCL2, CXCL3, CXCL5, CXCL6, CXCR6, CYBB, DEFB1, DOCK9, DUSP6, ELK1, EPCAM, F13A1, FADD, FCER1A, FCER1G, FEZ1, FLT3, FN1, FOXP3, FPR2, GATA3, GNLY, GPI, GTF3C1, GZMB, HAVCR2, HCK, HLA-A, HLA-B, HLA-C, HLA-G, ICAM1, ICAM4, ICOS, IFI16, IFI35, IFIT1, IFIT2, IFITM1, IFNG, IFNGR1, IGF2R, IL11, IL11RA, IL12RB2, IL13RA1, IL15RA, IL18, IL19, IL1R2, IL1RAP, IL1RN, IL21R, IL22RA1, IL22RA2, IL23A, IL24, IL2RB, IL32, IL34, IL36R, ILF3, IRAK4, IRF1, IRF3, IRF7, ISG15, ISG20, ITCH, JAM3, KIT, KLRC1, LAIR2, LAMP3, LGALS3, LIF, LILRA5, LILRB1, LILRB2, LYN, MAF, MAGEA3, MAGEA4, MAGEB2, MAGEC1, MAP2K4, MAP3K1, MAP4K2, MAPK3, MAPKAPK2, MAVS, MEF2C, MEFV, MICA, MICB, MIF, MS4A2, MSR1, MX1, NFATC1, NFATC4, NFKB2, NLRC5, NOS2, NUP107, OAS3, OSM, PBK, PIN1, PLAU, PLAUR, PNMA1, POU2AF1, PRAME, PRF1, PRKCD, PSMB10, PSMB7, PSMB8, PSMB9, PVR, PYCARD, RAG1, REL, RELB, REPS1, RIPK2, RORA, RORC, RPS6, RRAD, RUNX1, RUNX3, S100A7, S100A8, S100B, SAA1, SERPINB2, SLAMF7, SMAD2, SOCS1, SPINK5, SPP1, STAT1, STAT2, STAT6, SYK, TAL1, TAP1, TAP2, TAPBP, TGFB1, TGFB2, THBD, THBS1, THY1, TICAM1, TIGIT, TIRAP, TLR2, TLR3, TLR5, TLR8, TMEFF2, TNFAIP3, TNFRSF10B, TNFRSF11B, TNFRSF12A, TNFSF4, TOLLIP, TRAF3, TRAF6, TREM1, TREM2, TTK, TYK2, UBC, ULBP2, USP9Y

Column: jitc-2019-000444.nxml--Variables
Caption: pool of 29 genes that were closely associated with OS in the TCGA cohort (**table 2**)  Selected variables according to the Cox proportional hazards regression analyzes results in TCGA dataHR (95% CI)TNFRSF12AABCB1PVRIL11RAAPPIL21RSOCS1LIFFADDTHBS1NOS2MAGEA4IL22RA2TMEFF2C7SPINK5CD34IL1R2IL24TTKPOU2AF1CCL23CRPTwice per dayMX1MAP4K4MSR1IL23ABST2
Genes (28): ABCB1, APP, BST2, C7, CCL23, CD34, CRP, FADD, IL11RA, IL1R2, IL21R, IL22RA2, IL23A, IL24, LIF, MAGEA4, MAP4K4, MSR1, MX1, NOS2, POU2AF1, PVR, SOCS1, SPINK5, THBS1, TMEFF2, TNFRSF12A, TTK
